Paper: PMC11574029
Gene lists read by software from the paper's tables and supplementary files (Rummagene). Names were converted to human gene symbols, whatever the organism studied; row order is not kept.

Column: 41419_2024_7241_MOESM3_ESM.docx-3-Gene
Genes (19): TGFBI, IGFBP5, PAPPA2, NRXN3, RGS4, CPA4, NEBL, ISY1-RAB43, GPR83, POLR3G, F2RL1, KLHL4, DIO2, SLC2A3, VGLL3, THBS1, SYT14, SPP1, EDIL3
